Paper: PMC9478218
Gene lists read by software from the paper's tables and supplementary files (Rummagene). Names were converted to human gene symbols, whatever the organism studied; row order is not kept.

Column: medi-101-e30278.nxml--Gene_symbol
Caption: interval, 0.980–1.000; P < .001. The optimal diagnostic threshold of SYP for ACP was 5.**6**  Receiver operator characteristic curve analysis of hub gene expression for ACPAUCSNAP25GRIA2KCNJ9SYN1SLC32A1SNCBGRM5GABRG2SYPCDH1
Genes (10): CDH1, GABRG2, GRIA2, GRM5, KCNJ9, SLC32A1, SNAP25, SNCB, SYN1, SYP
